Paper: PMC6580113
Gene lists read by software from the paper's tables and supplementary files (Rummagene). Names were converted to human gene symbols, whatever the organism studied; row order is not kept.

Column: mmc1.xlsx-Quantified_serum_proteins-Unnamed_1
Caption: Multimedia component 1
Genes (212): A1BG A2M ADAMTS13 ADIPOQ AFM AGT AHNAK AHSG ALB ALDOB AMBP ANG ANPEP APCS APMAP APOA1 APOA2 APOA4 APOB APOC1 APOC3 APOC4 APOD APOE APOF APOH APOL1 APOM APP ATRN AZGP1 BCHE BTD C1QA C1QB C1QC C1R C1RL C1S C3 C4BPA C5 C6 C7 C8A C8B C8G C9 CA1 CD14 CD163 CD44 CD5L CDH5 CETP CFB CFD CFH CFHR2 CFHR5 CFI CFP CHL1 CLEC3B CLU CNDP1 COL6A3 COMP CP CPB2 CPN1 CPN2 CRP CRTAC1 CSF1R CST3 DBH DCD DOCK5 DSG2 ECM1 EFEMP1 ENPP2 F10 F11 F12 F13A1 F13B F2 F5 F7 F9 FAH FBLN1 FBP1 FCGBP FCGR3A FCN2 FCN3 FETUB FGA FGG FN1 GC GGH GP1BA GP5 GPLD1 GPX3 GSN HABP2 HGFAC HIVEP3 HPR HPX HRG HSP90B1 ICAM1 ICOSLG IGFALS IGFBP3 IL1RAP INHBC ITIH1 ITIH2 ITIH3 KLKB1 KNG1 KRT1 KRT10 KRT2 KRT9 LBP LCAT LCP1 LDHB LGALS3BP LPA LRG1 LUM LYVE1 LYZ MAN1A1 MASP1 MASP2 MBL2 MCAM MINPP1 MMP9 MMRN1 MST1 NID1 NRP1 OAF ORM1 ORM2 PCOLCE PCYOX1 PEPD PF4 PGLYRP2 PI16 PLG PLTP PLXDC2 PON1 PON3 POSTN PPBP PRDX2 PRG4 PROC PROCR PROS1 PROZ PTGDS PTPRJ PZP QSOX1 RARRES2 RBP4 SAA1 SELL SERPINA1 SERPINA10 SERPINA3 SERPINA4 SERPINA5 SERPINA6 SERPINA7 SERPINC1 SERPIND1 SERPINF1 SERPINF2 SERPING1 SHBG SOD3 SPARC SPARCL1 SRGN TAGLN2 TF TGFBI THBS1 TNXB TTN TTR VASN VCAM1 VNN1 VTN VWF
